Paper: PMC7282053
Source: Rummagene, which extracts columns of genes from supplementary tables. Genes are given as human symbols even where the study used another organism, and not in the table's order.

Column: 13148_2020_834_MOESM1_ESM.csv--promoter
Caption: its regularization terms and, as a consequence, performs automatic feature selection [23]. Of the 2,47**1**  Additional file 1. Coefficient values for the breast tissue-specific DNAm age model. This comma-delimited value (csv) text file contains the genomic location, model coefficients, and gene annotations for the set of 286 clock CpGs derived in this study
Genes (88): ACSL6, ACTL6B, ACTR6, AIFM1, AUH, BIRC6, C5orf24, CBLL1, CBX4, CEP290, CILP2, CPEB2, CTHRC1, CXADR, DIDO1, ELAVL2, ELOVL2, EPB41L3, EVL, EXO1, FBXO44, FN1, GABRR1, GADD45G, GDE1, GPR158, GPRC5B, H2AC11, H2AJ, H2BC11, H2BC12, H2BC14, H3C11, HOXA2, HOXD10, HOXD8, KCNK12, KIAA1143, KIF18B, KLF12, KLHL35, LMAN2, LSG1, MED12L, MMACHC, MRPL21, MRPL40, MYO18A, NCOA5, NEIL1, NMNAT1, NPFFR1, NPPC, NSUN2, NSUN7, ONECUT2, OR1J1, PAX2, PDCD6IP, PDIA4, PGBD5, PIGA, PIPOX, PKNOX1, POU3F3, POU4F2, PTMA, RANBP17, RBM6, RECQL4, REPS1, RPA2, SCG3, SCML2, SLC10A7, SNX21, SOS2, SPATA2L, SPTBN4, SS18L1, SVEP1, THADA, UPK3A, WDR5B, ZNF529, ZNF549, ZNF587, ZNF775

Column: 13148_2020_834_MOESM1_ESM.csv--gene
Genes (163): A3GALT2, ACSL6, ACSS1, ACTL6B, ACTR3C, ADCK5, ALK, AMIGO3, AP3D1, ARHGAP45, ARRDC5, AUH, BAIAP3, BCAR3, BEND7, BLTP3A, BLVRB, CACUL1, CAPN10, CASKIN1, CDHR2, CEP290, CFAP206, CFAP74, CHGA, CHST12, CITED2, CLEC11A, CLYBL, CNTNAP5, COMTD1, CPEB2, DIO3, DLL3, DNAH17, DST, DTNA, ECHDC1, ELAVL3, EML6, EPB41L1, EPB41L3, EXO1, FAM86B1, FBXO2, FGF8, FHL2, FN1, GDNF, GDPD5, GID8, GNG4, H2AC11, H2AC12, H2AC14, H2AC16, H2AJ, H3C11, H4C13, HIRA, HOOK3, HSPA6, IFNAR1, IGHMBP2, INCENP, IPCEF1, IPPK, JUN, KCNJ12, KIF15, KIF18B, KLF14, KLF9, KLHL35, LMBR1, LRRN2, LZIC, MAD1L1, MMACHC, MSH2, MTRES1, MTURN, MYCN, MYORG, NDRG2, NEIL1, NETO2, NFRKB, NINL, NMNAT2, NQO2, NR1H2, NSUN2, NSUN7, OPRL1, PARP11, PATZ1, PCDH17, PCDHGB3, PCDHGB6, PCDHGB7, PCED1B, PDCD6IP, PDE4C, PDIA4, PDXK, PHRF1, PPARD, PRMT8, PSMA7, PSMD3, PTGDR, PTMS, RAB37, RANBP17, RASA3, RECQL4, RUNX1T1, SCG3, SCLY, SCML2, SCUBE1, SENP6, SLC25A38, SLC25A46, SLC29A2, SLC8A2, SMARCA4, SMARCE1, SMC4, SNCAIP, SNX21, SOBP, SP5, SPTBN4, SRF, SS18L2, ST8SIA6, SUSD1, SYT7, TAF1D, TBC1D22A, TBR1, TFAP2A, THBS3, ULK4, UNC13A, UPF3B, UPK3A, WDR37, WDR38, WNT3, XKR5, YJEFN3, ZNF382, ZNF395, ZNF573, ZNF589, ZNF606, ZNF623, ZNF776, ZNF804B, ZYG11A

Column: 13148_2020_834_MOESM1_ESM.csv--nearest; 13148_2020_834_MOESM1_ESM.csv--nearest_ENTREZID
Genes (33): ADAMTS8, ATF7IP, BAK1, BCAS4, BTF3, CAB39, CCZ1B, COX6A1, CRTC1, DBH, DIO3, DMRT1, FOXK1, GNAL, HAND2, HIF1AN, HSD17B1, INSIG2, KCNE2, KIF26A, LBX1, LCMT1, LHX5, MED13, MVK, PRKCH, RGMA, SCAPER, SMC2, SOX9, WNT3, ZNF644, ZNF778

Column: 13148_2020_834_MOESM1_ESM.csv--genelist
Genes (235): A3GALT2, ACSL6, ACSS1, ACTL6B, ACTR3C, ACTR6, ADAMTS8, ADCK5, AIFM1, ALK, AMIGO3, AP3D1, ARHGAP45, ARRDC5, ATF7IP, AUH, BAIAP3, BAK1, BCAR3, BCAS4, BEND7, BIRC6, BLTP3A, BTF3, C5orf24, CAB39, CACUL1, CAPN10, CASKIN1, CBLL1, CBX4, CCZ1B, CDHR2, CEP290, CFAP206, CFAP74, CHGA, CHST12, CILP2, CITED2, CLEC11A, CLYBL, CNTNAP5, COMTD1, COX6A1, CPEB2, CRTC1, CTHRC1, CXADR, DBH, DIDO1, DIO3, DLL3, DMRT1, DNAH17, DST, DTNA, ECHDC1, ELAVL2, ELAVL3, ELOVL2, EML6, EPB41L1, EPB41L3, EVL, EXO1, FAM86B1, FBXO44, FGF8, FHL2, FN1, FOXK1, GABRR1, GADD45G, GDE1, GDNF, GDPD5, GNAL, GNG4, GPR158, GPRC5B, H2AC11, H2AC16, H2AJ, H2BC11, H2BC12, H2BC14, H3C11, HAND2, HIF1AN, HOXA2, HOXD10, HOXD8, HSD17B1, HSPA6, IFNAR1, INCENP, INSIG2, IPCEF1, IPPK, KCNE2, KCNJ12, KCNK12, KIAA1143, KIF18B, KIF26A, KLF12, KLF14, KLF9, KLHL35, LBX1, LCMT1, LHX5, LMAN2, LMBR1, LRRN2, LSG1, MAD1L1, MED12L, MED13, MMACHC, MRPL21, MRPL40, MTRES1, MTURN, MVK, MYO18A, MYORG, NCOA5, NDRG2, NEIL1, NETO2, NFRKB, NINL, NMNAT1, NMNAT2, NPFFR1, NPPC, NQO2, NR1H2, NSUN2, NSUN7, ONECUT2, OPRL1, OR1J1, PARP11, PATZ1, PAX2, PCDH17, PCDHGB3, PCDHGB6, PCDHGB7, PCED1B, PDCD6IP, PDE4C, PDIA4, PDXK, PGBD5, PHRF1, PIGA, PIPOX, PKNOX1, POU3F3, POU4F2, PPARD, PRKCH, PRMT8, PSMD3, PTMA, PTMS, RAB37, RANBP17, RASA3, RBM6, RECQL4, REPS1, RGMA, RPA2, RUNX1T1, SCAPER, SCG3, SCLY, SCML2, SCUBE1, SENP6, SLC10A7, SLC25A38, SLC25A46, SLC29A2, SLC8A2, SMARCA4, SMARCE1, SMC2, SNCAIP, SNX21, SOBP, SOS2, SOX9, SP5, SPATA2L, SPTBN4, SRF, SS18L1, SS18L2, ST8SIA6, SUSD1, SVEP1, SYT7, TAF1D, TBC1D22A, TBR1, TFAP2A, THADA, THBS3, ULK4, UNC13A, UPF3B, UPK3A, WDR37, WDR38, WDR5B, WNT3, XKR5, ZNF395, ZNF529, ZNF549, ZNF573, ZNF587, ZNF589, ZNF623, ZNF644, ZNF775, ZNF778, ZNF804B, ZYG11A
